Paper: PMC9989646
Gene lists read by software from the paper's tables and supplementary files (Rummagene). Names were converted to human gene symbols, whatever the organism studied; row order is not kept.

Column: main.nxml--Factors
Caption: critical factors among the 36 factors. The pearsons test values have been shown in **Table 4**  P-value of the pearsons testF8F9F10F11F12F13F143.76E-33
Genes (5): F5, ATP5PF, F3, F7, F2

Column: main.nxml--Factors_1
Caption: critical factors among the 36 factors. The pearsons test values have been shown in **Table 4**  P-value of the pearsons testF8F9F10F11F12F13F143.76E-33
Genes (5): F8, F10, F9, F11, F12
